Paper: PMC9512101
Gene lists read by software from the paper's tables and supplementary files (Rummagene). Names were converted to human gene symbols, whatever the organism studied; row order is not kept.

Column: skac246.nxml--Unnamed_0
Caption: Gene expression data are presented in **Table 7**  The main effects of transit (day) and dietary zinc treatment on the relative expression of various genesGene3AMPD1IL15LDHBMAPK14MAPK3MT2AMYOD14NFKB2PDP1P1K3CGSDHASLC16A1SLC16A3SLC2A4SLC30A7SLC39A14SLC39A7SLC39A8SOD1
Genes (18): SOD1, MT2A, LDHB, NFKB2, SLC16A3, IL15, MAPK3, AMPD1, MYOD1, SLC30A7, SLC39A8, SLC2A4, PDP1, MAPK1, SDHA, SLC16A1, SLC39A7, SLC39A14
